Paper: PMC5549534
Source: Rummagene, which extracts columns of genes from supplementary tables. Genes are given as human symbols even where the study used another organism, and not in the table's order.

Column: can.2016.0008.nxml-Table-Target
Caption: These compounds may be clinically useful due to the lack of unwanted psychotropic effects.45 **Table 1**  Molecular Targets for THCA-APC-PLCCOX-1COX-2TRPA1TRPM8TRPV1TRPV2AEA transportFAAHNAAADGLαMGL
Genes (7): TRPV1, PTGS2, TRPA1, TRPV2, NAAA, FAAH, TRPM8
